Paper: PMC13404499
Source: Rummagene, which extracts columns of genes from supplementary tables. Genes are given as human symbols even where the study used another organism, and not in the table's order.

Column: jitc-14-7-s001.xlsx-RNAseq_DEG-Description
Genes (964): NUSAP1, AOX1, ACYP2, WEE1, TCN1, ASCC3, TMEM201, IGSF11, CREB5, ZBTB4, SAP30, KIF20A, EGR2, RFC5, THAP10, CHAF1A, LIN54, MELK, FDPS, TDP1, SMC4, SLC25A25, PKN3, HMGB1, LYZ, KRT81, ANKRA2, HROB, ARPIN, PDS5B, ARL6IP6, CEP152, TP53INP1, DSCC1, ANKRD30A, ZNF367, BUB1B, TENT4A, SUGCT, PRR11, LAMB3, AMACR, KBTBD3, TRIM22, ABCC2, TJP2, HECW1, SNRPB, CSMD3, H2AC17, COL4A5, TONSL, ILF3, CCDC78, DSC3, CRELD1, RIT1, MMP24OS, OSTM1, ASTE1, MSH2, ZNF329, PARP9, SSRP1, CENPK, NOL3, CDC7, FBXW10B, TCF19, RMI1, H3C13, BUB3, MARCKS, H2AC16, LACTB, ORC1, SERINC2, PPM1H, DSN1, ASRGL1, NEMP2, MYBL2, TRAIP, BARD1, HSPA14, NDC80, FAM156B, SPDL1, RPIA, NDOR1, RHBDF2, C21orf58, EPHA7, ARRDC3, SACK1D, PAK3, ASTN2, DDX11, ABAT, AHNAK2, PPM1E, SEMA3C, RFC2, RBM17, MCM3, GRIK2, HPGD, GLYCTK, CFH, MOSPD1, CAPRIN2, TTLL12, GMIP, SLC16A10, SKA3, CDK1, KMT5A, PLB1, CCN2, ARMCX3, PTGES3, UTP20, KRT80, HLA-DQA1, AURKB, ZSCAN30, CCNF, SLC43A3, PBK, MSH6, WDR62, MASTL, BKGD, C8orf48, CCNA2, MAP3K20, ZNF571, LDAF1, KHSRP, YEATS4, PXMP2, CDCA7L, ERCC5, POLQ, EME1, BLM, H2AC21, FAM111B, EXOSC9, CCDC90B, NMNAT1, LMNB2, IFIT2, OIP5, CALCOCO1, H1-5, CSMD1, RANBP1, CHIC1, AKR1C1, CLIP4, DECR2, ZNF251, PKP4, DORIP1, MZT2B, PLAT, IPO5, IPO9, KIF20B, STX2, MCF2L, ZC3H7A, SRSF7, MAGOHB, TLE3, SAMD9L, ADPRM, PRDM1, PSMC3, CCNB1, NDE1, SHC4, GLB1L2, BRIP1, BCLAF3, MCC, SNRPA, ZBTB14, RWDD2B, SLC25A42, TAF12, H2BC11, SHROOM1, ZIC1, SP100, CENPW, INAVA, H2BC13, LSM5, H2BC5, C9orf40, IKBIP, CFHR3, XRCC1, IRF5, CYBRD1, SMC2, C18orf54, SORBS2, CIP2A, MYO19, NRGN, FUBP1, ISYNA1, PTMA, FIGNL1, CKAP2L, EPS8L2, RYR2, TNFRSF14, TICRR, CLSPN, PTPRM, CENPU, CEP15, NCALD, FOLH1, KIF2C, PLXNB3, PCSK1N, CDT1, H2BC18, NFIB, SYNC, WWC1, GEN1, NT5DC2, DPYSL3, BUB1, NIM1K, EFNB1, H1-4, RPA2, VPS13C, LBR, FBL, WBP11, GASK1B, ZSCAN16, LIN9, MAN1A1, TEX15, ABHD4, GPR155, MEX3D, EBF1, CEP55, MAST4, NBEA, CREM, SRGAP3, RALGPS1, CBX1, CCT6B, PDLIM3, CENPA, MYH14, SATB1, G2E3, IL1B, ODF2, FN3KRP, ZWILCH, NPTX2, SYNE2, IL10RB, U2AF1, BHLHE41, CHAF1B, ANP32B, POLD3, LONRF1, TOPBP1, LRRC8C, ZNF90, KPNA2, GNG4, TLR6, CTSO, MROH6, ARHGDIA, CHMP4C, PSMC3IP, DHRS1, PSRC1, ZNF804A, BTN3A3, BBS10, PRPS2, NUP107, H4C4, ARSA, WDR72, TRMT2B, CDCA8, ZNF730, THOC3, STMN1, H2BC9, EFNA5, NAAA, RFC4, GINS3, CENPQ, IMPA2, RUBCNL, SPC25, JHY, SUZ12, ACTA2, CEP72, ZNF85, SULT1B1, MED9, TENT5A, BRINP2, CEP128, KIF22, LEF1, HELLS, ADAMTS7, ARHGEF39, NUP155, FOSL1, MTHFD1L, FANCI, ARL6IP1, MAN2B2, CDCA7, H2AC12, DNA2, NUP93, CTNNAL1, RHBDL1, CENPO, SCMH1, COXFA4L3, DDIAS, NRM, ZNF580, USP13, ZNF681, GRAMD2B, IDH2, FANCC, NUDT17, POLA1, UBE2S, ATAD2, MCMBP, SF3A2, H2BC26, HJURP, CPVL, STEAP3, CABLES2, RAD54L, NUDT4B, EZH2, FST, CENPN, ASPM, TIGAR, LRAT, MCM8, PLK2, SPRED3, JADE1, HNRNPUL1, SLC19A1, TBC1D4, PACRGL, EYS, KNL1, MCM5, RNF144B, ATAD5, RACGAP1, TRIM4, RIF1, DNAH1, ZNF783, TSPAN12, ZNF93, KANK2, SGF29, SAMD9, PLP1, AGA, MEX3B, ARHGAP42, TFPI2, MYBL1, H3C7, CENPH, SHISA4, H2BC15, HLA-DOA, SHTN1, NUP205, UBXN11, TPRG1L, PROCR, TAS2R20, CHRNA5, PTTG1, BBC3, CLIP3, BAZ2B, LIG3, BTBD8, SLC44A5, LMNB1, IRF9, H3C2, ARL13B, H1-2, MEOX2, DHTKD1, CPAP, PCNA, DHFR, ID2, TOP2A, PTPDC1, ZNF395, ANP32A, TFDP1, PYROXD2, USP1, KIF15, RMI2, TMEM150A, PAXBP1, BIRC3, CLDN4, CALB2, SLF1, F8, ENKD1, GGH, GLMP, RAD18, EHF, CMSS1, TUBGCP3, PRIM1, TOM1, CHTF18, PHACTR1, KNSTRN, SPRR2D, LMO7, PARP2, TUBA1B, ZNF461, KLRG1, SCN2A, TMEM107, C3, MAD2L1, GK, SKA1, RBBP8, XRCC2, C6orf120, EXO1, ACD, SPINDOC, GINS2, TMC6, MDM2, KIF14, H2AC25, DCAF15, ZNF257, CPEB2, CCDC15, ALYREF, NDC1, DEPDC1, CRIM1, H2AJ, SASS6, PHLDB3, BEND3, ACBD7, SELENOM, EDA2R, PDE10A, TMEM109, SYN3, HAUS8, METAP1D, FSD1, AURKA, SMC3, CDCA5, SUV39H1, PTP4A1, TBC1D8B, NUF2, ANLN, PTPRU, CDCA2, RHNO1, DLGAP5, FAM81A, PTCHD4, FANCG, TENT5B, RFC3, RNASEH2A, RAD21, TP73, LAMA1, GTSE1, TSPAN1, DYNC2I2, TMEM97, HAT1, GPR85, MAP1B, H2AX, CENPP, FAM107B, SEMA6B, CDC45, HSP90AA1, TMEM106C, HMMR, ACTL6A, DGKA, CRYL1, DPYSL2, RRM2, CDCA3, DTL, RCCD1, XG, BRICD5, MCM2, HASPIN, USP37, PNRC1, HAUS6, HAUS5, GMPS, FAM161A, CCSAP, NCAPG2, KRT8, DTYMK, SLCO4C1, CBX2, CHEK1, PAICS, STEAP2, CALM2, RBL1, TTK, IDS, ZNF432, FABP5, SMYD4, NEK2, FIRRM, KNTC1, MXD4, BNC2, SUMF1, ERCC6L, MCM10, ESPL1, NFYB, CCDC77, POLD1, FERMT1, CENPM, HMGB3, PIMREG, MIS18BP1, H4C8, PCDH7, BTBD19, SORCS1, CDC25C, ARHGAP11A, WDR76, YJEFN3, SLC37A4, FBXO2, CDC25A, DDIT3, PRR3, CLN6, ZNF496, CDC25B, MTFR2, FARP1, PLXND1, MMS22L, MTG1, CENPE, PCGF6, KIF18A, NUMBL, ZNF232, C10orf90, RFWD3, MCM4, INPP5D, LRR1, MGST2, CTU2, HR, E2F8, FANCD2, VRK1, SKA2, ZNF334, SIMC1, PRC1, HMGN2, DBF4, MAP2K6, HECW2, SAT1, ZMAT3, LRRC27, H2AZ2, RAD51, RRM1, SMARCB1, SMCO4, H3C3, GDPD1, KIF23, CTDSPL, BANF1, PLK4, MBOAT1, UBE2C, UHRF1, IL7R, ZNF511, MCM7, PDLIM1, RPA3, SP4, PHTF2, SKP2, NUP85, BRCA1, NUCKS1, POU2F1, PAGR1, XRCC3, PPIH, CSE1L, CENPI, TROAP, PLK1, ANP32E, SEZ6L2, EPAS1, CENPF, MND1, ZNF226, ZNF879, EBLN2, SNRPF, PTPRZ1, TACC3, FBXO5, ANK3, ALG10B, ZWINT, LRP1B, GPR37, MKI67, NUDT15, GMNN, RAB6B, SPC24, CCNB2, ABCA12, RUMY4, FEN1, ALG10, BIRC5, TIPIN, H4C5, SGO1, UBR7, POLE, MBOAT2, NCAPH, FGF13, SAE1, PRIM2, GPRIN1, TGFB1I1, TNK1, ASF1B, DLC1, SDC2, NUDT22, GPHRB, LSM3, APOBEC3B, SERPIND1, H2BC17, SLC24A3, LRRC17, BUD13, WHR1, PRR4, CKS1B, H4C2, TBXAS1, E2F1, PHF19, H3C4, FAAP24, SOCS3, AKAP13, IFT80, C1QTNF3, RWDD2A, UNG, PCOLCE, SESN3, DPYSL5, CDC6, GULP1, ATF3, WDHD1, ZHX2, PCLAF, MAPRE3, RTKN2, PLCB4, CEP78, EBP, CDS1, SERPINB2, TAC1, SUV39H2, H3C12, UNC5D, ESCO2, PAPPA, SRGAP2C, NCAPG, MICAL1, CCDC69, CCNE2, MNS1, HNRNPR, ADGRL3, SMS, RPS27L, DEK, DIAPH3, ZGRF1, ISCU, OPTN, SHCBP1, CTPS1, PTPRH, SSUH2, LRRCC1, SDF2L1, POGLUT3, SLC30A4, MCM6, CDNF, TTF2, TUBG1, MRO, SORL1, H3C14, POLA2, IQGAP3, KIF11, LLGL2, BLACAT1, C1RL, DNM3, TIMELESS, FANCE, EXOSC8, NBEAL1, SFPQ, CNN3, TNFAIP3, DPM3, SPAG5, NSD2, HMGB2, CDKN2C, YWHAH, NAA16, KRCC1, HECTD2, ADGRA2, ZNF473, CKAP2, TCEAL1, ZNF492, KIAA0825, STARD4, H1-3, STIL, CDKN1B, CASP2, SAMD1, CDC20, FBXO22, THRB, NUP210, ETFRF1, SGO2, NEMP1, BFSP1, TYMS, CTDSPL2, DEPDC1B, FAM111A, SLFN11, GSTCD, ZSCAN12, ASAP3, BORCS7, ACADSB, INKA2, CD82, FOXM1, TUBB, HBEGF, E2F7, HMGN3, TRIP13, FRY, CEP85, FANCB, CES2, TLCD2, FKBP5, SPIN4, BRCA2, RNF168, FANCM, PHGDH, ZNF98, PPDPF, MAF, POC1A, HMOX1, PGM2L1, MNX1, KIF18B, ORC6, SCML2, ANO1, ZNF585B, H2AC8, RBBP7, NEIL3, EPOP, APOD, VCX3A, H1-1, ACAT2, ILKAP, PTMS, SESN1, PKIB, IFI6, AKNA, KIF4A, ZNF100, ST8SIA1, GPSM2, PDE5A, NCAPD2, GINS1, TK1, TAF5, REEP4, C4orf46, PAXX, EVI2A, NMT2, LURAP1L, MIS18A, TRIAP1, CCDC62, NREP, FGFR1, TMPO, LRP1, DSC2, H2BC21, NASP, SYTL2, DNAJC27, CKS2, PHLDB2, BCL2L12, ADAMTS9, ZNF714, NCAPD3, DCN, ECT2, EFCAB7, GMEB1, DHRS13, CYB5R1, PLCG2, H2AC4, PTGS2, KCNH8, ANGPTL4, PTGES, CNKSR2, CNTLN, CDH10, KIF21B, MSANTD2, KIFC1, ANKRD18B, AUNIP, DENND2C, GINS4, MTBP, CDK2, TPX2, DSP, COL9A2, FAXDC2, CHURC1, TAGLN3, TPM4, GJC1, ZNF599, SLC4A8, MRE11, CCN1, FZD8, DCK, GPD2
